Paper: PMC9978489 (part 1 of 2)
Gene lists read by software from the paper's tables and supplementary files (Rummagene). Names were converted to human gene symbols, whatever the organism studied; row order is not kept.

Column: Table1.xlsx-Supplementary_Table_S2-Supplementary_Table_S2_Differentially_expressed_mRNAs_in_GBC_tissue_using_highthroughput_studies
Caption: Click here for additional data file
Genes (64): ALCAM, APC, ARHGEF11, ASPH, AURKA, BCAR1, BCL10, BUB1B, CAMKK2, CASP10, CAV2, CCNB3, CCND2, CD2, CD44, CDH4, CDK10, CDK4, DNTT, DSP, EGF, ERF, FADD, FGF1, FGF20, HDAC1, HDAC2, IFNA2, IFNB1, IGSF9, IL6, ITGB4, ITGB7, LAMA1, LAMC3, LCP1, LIG1, MAGEC1, MAGEF1, MMP12, MMP7, NBL1, NEGR1, NGFR, NRG1, NRXN3, PCNA, PDGFC, PKN1, POLA1, PPARD, RB1, S100A11, SERPINB2, SERPINB5, SKP1, TAL1, TNF, TOP1, TOP1MT, TOP2A, TUBA8, VCAM1, VWF

Column: Table1.xlsx-Supplementary_Table_S2-Unnamed_4
Caption: Click here for additional data file
Genes (5): CCNB2, CKS2, GGH, TOP2A, UBE2C

Column: Table1.xlsx-Supplementary_Table_S2-Unnamed_7
Caption: Click here for additional data file
Genes (938): AATF, ABCA8, ABCB1, ABCB6, ABCC2, ABCG2, ABL1, ABT1, ACACB, ACADVL, ACBD3, ACOT2, ACOX2, ACTA2, ACTC1, ACTG2, ACTN1, ACYP2, ADAM19, ADAMTS1, ADAMTS8, ADARB1, ADD1, ADGRA2, ADH1A, ADISSP, AFP, AGO2, AGT, AHCY, AHCYL1, AHI1, AKAP12, ALDH1A2, ALDH1L1, ALDH3A2, ALG13, AMBP, AMIGO2, AMMECR1, AMT, ANGPT1, ANGPTL2, ANK2, ANKRD40, ANO3, ANP32E, ANTXR1, ANXA6, AOC3, AOX1, AP1S1, AP2B1, APBB3, APCS, APOBEC3B, APPBP2, ARHGEF17, ARHGEF26, ARIH2, ARPC1B, ATP1A2, ATP2B1, ATP2C1, ATP5PF, ATP6V0A1, ATP7B, AURKA, AURKB, AXL, B3GALT2, BAZ2B, BBOX1, BBX, BCL2L2, BDH2, BDKRB1, BDKRB2, BEND5, BID, BIRC3, BIRC5, BLTP1, BMAL2, BNC2, BOLA2, BRCA1, BRMS1, BTN3A2, BTNL8, BUB1B, BZW2, C7, CA4, CALD1, CALM1, CAMK2G, CAP2, CAPZA1, CASP3, CAT, CAV1, CAV2, CAVIN1, CAVIN2, CBX3, CBX7, CCDC181, CCKAR, CCN1, CCNA2, CCNB2, CCND2, CCNI, CCPG1, CD1D, CD36, CD38, CD55, CD81, CDC20, CDC6, CDCA4, CDCA8, CDK14, CDK16, CDK2, CDKN1C, CDO1, CDV3, CEACAM5, CEBPG, CENPI, CENPN, CENPU, CEP55, CERS6, CES1, CFD, CHD4, CHD9, CHN2, CHST4, CIRBP, CIT, CKAP2, CKS2, CLCN2, CLDN18, CLEC3B, CLIP3, CLK1, CLSTN1, CLU, CNN1, CNNM4, CNPY2, COA7, COL4A3, COL4A5, COL4A6, COL6A1, COL6A2, COLGALT1, COPZ1, COX7A1, CPQ, CPSF4, CPT1A, CRISPLD2, CRYAB, CSRP1, CSTF2, CTIF, CTSF, CTSO, CUL5, CXCL5, CYB561, CYB5A, CYP24A1, CYP2C19, CYP2C9, CYP4F11, CYP4F2, CZIB, DACH1, DAPK3, DAXX, DCAF7, DCAF8, DCHS1, DDHD2, DDR2, DDX17, DDX21, DDX24, DDX5, DENND2B, DEPTOR, DES, DESI2, DHFR, DIRAS2, DKC1, DLK1, DMD, DMPK, DMXL1, DNAJB4, DNAJB5, DNAJC2, DNAJC9, DNM1, DOK5, DPYD, DPYS, DPYSL2, DPYSL3, DST, DSTN, DTL, DUOX2, DUSP8, DYNC1H1, DYNC2H1, DYNLT3, ECM1, ECT2, EDEM2, EEF1A1, EFHC2, EFNA4, EHBP1L1, EID1, EIF1, EIF2AK1, EIF3B, EIF3M, EIF5A, EIF6, ELF4, ELL3, EMG1, EMILIN1, EML1, EML2, EMX2, ENAH, ENC1, EOGT, EPAS1, EPB41L2, EPM2A, EPRS1, EPS15, ETV1, EXOSC4, EXOSC5, EZH1, FABP4, FAM13B, FAM163A, FANCG, FAXDC2, FBL, FBLN1, FBLN5, FBXL5, FBXO46, FBXO5, FCHSD2, FEN1, FERMT1, FERMT2, FGF7, FGFR1, FHL1, FHOD3, FIG4, FLNA, FLNC, FNBP1, FOLH1, FOXF1, FOXM1, FRZB, FTSJ1, FUT8, FXYD1, FXYD6, FYCO1, GABARAP, GADD45B, GBA3, GC, GGCX, GGH, GID8, GINS2, GLS, GMFB, GMNN, GMPS, GNAZ, GOLGA8A, GOLT1B, GPM6A, GPRASP1, GPRC5A, GRB10, GREM2, GSN, GSPT1, GTSE1, H1-2, H2AC18, H2AC25, H2AX, H2BC12, H2BC12L, H2BC21, H2BC5, H2BC9, H3-3B, HDAC4, HDGF, HHLA2, HLF, HMGA1, HMGB3, HNMT, HNRNPDL, HNRNPH1, HNRNPH3, HNRNPUL1, HOOK2, HOXB7, HOXC10, HOXC6, HPRT1, HPS1, HSD17B4, HSD17B6, HSPB6, HSPB7, HSPB8, HTRA1, HYAL2, IGFALS, IGFBP3, IGFBP7, IKBKB, IL11RA, IL1R2, ILK, INHBC, IRS1, ITCH, ITGA7, ITPR1, ITSN1, ITSN2, IVD, JAM2, JAM3, JPT2, KANK2, KCMF1, KCNH2, KCNJ15, KCNJ16, KCNJ8, KCNMA1, KCNMB1, KCNN4, KDELR3, KIF11, KIF22, KIF23, KIFC1, KLC1, KLF9, KLHL2, KLHL3, KLK11, KPNA2, KRR1, KRT17, KRT6B, LAMA3, LAMB2, LAMB3, LAMC2, LARP4, LARP4B, LARP7, LDB1, LDOC1, LGALS2, LIMS2, LIPG, LMBRD1, LMNB1, LMO3, LMO4, LMOD1, LPIN1, LPP, LRIF1, LRRC17, LRRC19, LRRC59, LSM5, LTBP1, M6PR, MACF1, MAD2L1, MAF, MAGI2, MAN1A1, MAN2C1, MAP1B, MAP7D1, MAPK10, MAPRE2, MARCHF3, MBP, MCAM, MCM2, MCM4, MCM5, MCM6, ME3, MECOM, MEF2C, MEIS1, MELK, MEST, MFAP4, MGST2, MIS18A, MKI67, MLLT11, MLXIPL, MMP7, MOAP1, MPDZ, MPP1, MPRIP, MRM2, MRPL11, MRPL12, MRPL2, MRPL58, MRPS14, MRPS17, MSRB2, MTDH, MTFR1, MTMR12, MTMR3, MTPAP, MTR, MUC2, MXI1, MXRA7, MYBPC1, MYH10, MYH11, MYH14, MYL6, MYL9, MYLK, MYO10, MYOM1, NAA15, NAA16, NAB1, NAP1L2, NBN, NCAPG2, NCOA3, NDC80, NDN, NEB, NEK1, NEK2, NEK9, NFE2L3, NFIC, NFKBIE, NIBAN1, NID1, NIP7, NIPBL, NISCH, NKRF, NKTR, NME1, NME2, NME3, NOL3, NOP16, NOVA1, NPM1, NR0B2, NR1I2, NR2F1, NR3C2, NRCAM, NRP2, NSMCE4A, NT5E, NUDT1, NUDT4, NUSAP1, NUTF2, NXF1, NXF3, NXT2, OGA, OGN, OLFML3, OSBPL10, OSBPL1A, OSTM1, P3H4, PA2G4, PABPC1, PABPC3, PAFAH1B1, PAH, PAK1IP1, PAK2, PAK4, PALM2AKAP2, PAPPA2, PARM1, PARP1, PARP8, PARVA, PAXBP1, PBX1, PBX3, PCGF3, PCLAF, PCTP, PDE8B, PDGFD, PDLIM2, PDLIM3, PDLIM7, PDS5B, PDZRN3, PDZRN4, PEA15, PEG3, PELI2, PER3, PEX3, PGRMC2, PHB2, PICALM, PIGB, PIK3C2G, PIK3C3, PIK3R1, PIKFYVE, PILRB, PINK1, PIP5K1C, PJA2, PKD1, PKD2, PKIG, PLA2G10, PLA2G6, PLAC8, PLCG2, PLD1, PLN, PLPP1, PLPP3, PLXNB1, PMM2, PMP22, PNISR, PNMA1, POLA2, POLD3, POLQ, POLR1C, POMT1, POP7, POPDC2, PPARG, PPAT, PPIH, PPP1CA, PPP1CB, PPP1R12A, PPP1R12B, PPP1R13L, PPP2R5B, PPP3CB, PPP4C, PRC1, PRKAG2, PRKAR2B, PRKD1, PRKDC, PRMT2, PRNP, PRODH, PRRG1, PRSS21, PRSS23, PRUNE2, PTCD1, PTCH1, PTDSS1, PTGDS, PTGER3, PTGIS, PTHLH, PTMA, PTN, PTPN13, PTRH2, PTTG1, PURA, PUS3, PYCARD, PYCR1, QSOX1, QTMAN, QTRT2, RAB11FIP2, RAB15, RAB27A, RAB2A, RAB3B, RAC1, RACGAP1, RAD1, RAD51AP1, RAE1, RAI2, RALA, RALBP1, RALGAPA1, RANBP1, RAPGEF2, RARRES1, RASAL1, RASL12, RBM15, RBM25, RBM5, RBM6, RBMS3, RBMX2, RBP1, RCAN2, RCBTB2, RCC1, RDH11, REC8, REEP1, RELB, RERE, REV1, RFC3, RFC4, RFWD3, RGS2, RHOB, RNF130, RNF146, RNF19B, RPL10, RPL18, RPL27, RPL28, RPL35, RPL8, RPLP0, RPP21, RPS10, RPS17, RPS19, RPS2, RPS21, RPS5, RPS6KA2, RRM2, RRS1, RSRP1, RTN1, RTN2, RTN4, RUNX1T1, RUVBL1, RWDD1, S100A11, SAC3D1, SAMD4A, SARAF, SATB1, SCARA3, SCRG1, SDC3, SEC63, SECISBP2, SEPTIN6, SEPTIN7, SERBP1, SERP1, SERPINA1, SERPINA5, SERPINA6, SERPINB5, SETBP1, SF1, SFI1, SFMBT1, SFRP5, SFXN3, SH3BGR, SH3BP5, SH3GLB2, SHCBP1, SHMT2, SKAP2, SKP1, SKP2, SLC10A2, SLC13A1, SLC14A1, SLC15A1, SLC16A5, SLC17A4, SLC19A1, SLC22A3, SLC24A3, SLC25A28, SLC25A4, SLC26A3, SLC28A2, SLC35A2, SLC35E2B, SLC39A4, SLC52A2, SLC6A14, SMARCA2, SMTN, SNN, SNRPA1, SNRPB, SNRPD2, SNRPN, SNU13, SNX1, SOD1, SON, SORBS1, SOX17, SPAG1, SPART, SPEG, SPINK4, SPON1, SPRR3, SPTAN1, SPTLC2, SQOR, SRD5A1, SRF, SRP72, SRPRB, SRPX, SRSF3, SRSF5, SSBP2, SSRP1, ST6GAL1, ST6GALNAC5, STAC, STAG2, STARD13, STEAP3, STIM1, STK38, STON1, STX12, STX7, SUGP2, SUV39H1, SUZ12, SVIL, SYNE1, SYNGR2, SYNM, TACC3, TAGLN, TAGLN2, TAP1, TARDBP, TBC1D1, TBC1D4, TCEAL1, TCEAL2, TCEAL4, TCF20, TCN2, TDRD7, TEAD4, TECPR2, TERF2IP, TEX2, TFDP2, TGFB1I1, TK1, TLE4, TLE5, TLN1, TM4SF1, TM7SF2, TMF1, TMPO, TMSB10, TMX4, TNFAIP1, TNFRSF21, TNFSF15, TNS1, TNS2, TOMM34, TOMM40, TOP2A, TOPBP1, TPI1, TPM1, TPM2, TPSAB1, TPSB2, TPX2, TRIAP1, TRIB3, TRIM24, TRIM28, TRIM31, TRIM9, TRIO, TRPC1, TRPS1, TRRAP, TSC1, TSC2, TSPYL2, TSPYL4, TSTD2, TTF2, TTI1, TTI2, TTLL7, TTN, TTR, TYMS, UBA7, UBD, UBE2C, UBE2D1, UBE2G2, UBE2S, UGT2A3, UGT2B15, UGT2B28, UNC5B, USP1, USP14, USP15, USP16, USP20, USP34, USP39, UTP14A, UTP20, VAMP1, VAMP2, VCL, VIPR1, VPS13A, VPS13B, VPS13C, VPS13D, VTN, WASF3, WASHC4, WDFY3, WDR1, WDR3, WDR43, WDR44, WDR6, WDR7, WFDC1, WFS1, WLS, WNT4, WSB1, XIAP, XKR8, XPO6, XPOT, YARS2, YIPF6, YPEL5, YTHDC2, YTHDF1, ZBTB35, ZBTB40, ZCCHC2, ZCCHC24, ZDHHC17, ZEB1, ZFHX3, ZMIZ1, ZNF146, ZNF281, ZNF423, ZNF580, ZNF804A, ZSCAN31, ZSWIM8, ZWILCH, ZWINT

Column: Table1.xlsx-Supplementary_Table_S2-Unnamed_10
Caption: Click here for additional data file
Genes (1677): A2M, A2ML1, AADACL4, AARD, ABCA10, ABCA12, ABCA13, ABCA6, ABCA8, ABCA9, ABCB4, ABCC9, ABCD2, ABCG2, ABHD1, ABHD17C, ABI3BP, ABRA, ACACB, ACBD7, ACKR1, ACP3, ACR, ACSM5, ACTA2, ACTC1, ACTG2, ACTN2, ACTR3C, ADAM11, ADAM32, ADAM33, ADAMTS1, ADAMTS10, ADAMTS12, ADAMTS15, ADAMTS17, ADAMTS18, ADAMTS4, ADAMTS8, ADAMTS9, ADAMTSL3, ADAMTSL5, ADCY1, ADCY4, ADCY8, ADCYAP1, ADCYAP1R1, ADGB, ADGRA1, ADGRB3, ADGRD1, ADGRF5, ADGRG4, ADGRL3, ADGRL4, ADH1A, ADH1B, ADHFE1, ADIPOQ, ADRA1A, ADRA1D, ADRA2B, ADRB3, AGTR1, AGXT, AHSG, AIF1L, AJAP1, AKAP12, AKAP6, AKR1C1, AKR1C2, AKR1C3, ALDH3B2, ALDOC, ALK, ALKAL2, ALLC, AMDHD1, AMH, AMZ1, ANGPT1, ANGPT4, ANGPTL1, ANGPTL3, ANGPTL5, ANGPTL7, ANK2, ANKRD34C, ANKRD53, ANKRD55, ANKS1B, ANO2, ANO9, AOC1, AOC3, APCDD1L, APCS, APLNR, APOA2, APOC1, APOD, APOL1, APOLD1, AQP1, AQP7, ARC, ARG1, ARHGAP11A, ARHGAP15, ARHGAP20, ARHGAP6, ARHGEF15, ARHGEF19, ARHGEF25, ARHGEF26, ARHGEF33, ARHGEF35, ARHGEF39, ARHGEF5, ARID5A, ARL5C, ARMC12, ARMC3, ART4, ASB10, ASB14, ASB2, ASB5, ASCL2, ASPA, ASTN1, ATCAY, ATF5, ATG9B, ATOH8, ATP1A2, ATP1B2, ATP5F1B, ATP6V1G2, AVPR1A, AVPR2, B3GAT1, B4GALNT1, BAALC, BAMBI, BCAN, BCL6B, BDKRB1, BDKRB2, BEND3, BEST3, BHMT2, BMERB1, BMP6, BMPER, BMX, BNC1, BNIP3, BNIPL, BOC, BPGM, BPI, BRINP2, BRINP3, BTNL9, C10orf71, C11orf21, C11orf96, C14orf180, C16orf89, C1QTNF2, C1QTNF4, C1QTNF7, C1QTNF9, C2CD4A, C2CD4C, C3orf70, C4A, C4B, C4BPA, C4BPB, C7, C8orf34, C8orf48, C8orf88, CA12, CA4, CAB39L, CABP1, CABYR, CACNA1C, CACNA1G, CACNA1H, CACNA2D1, CACNB2, CACNB4, CADM2, CADM3, CAGE1, CALB1, CALCRL, CALHM2, CALY, CAMK2N2, CAND2, CAPN11, CAPNS2, CARD14, CARNS1, CARTPT, CASP12, CASP14, CASQ2, CAV1, CAV3, CAVIN1, CAVIN2, CBARP, CBFA2T3, CBLN1, CBLN3, CBLN4, CBX2, CBX7, CCBE1, CCDC146, CCDC178, CCDC187, CCDC188, CCDC3, CCDC69, CCDC80, CCK, CCKAR, CCL14, CCL19, CCL3L3, CCL4L2, CCM2L, CCN5, CCNB1, CCNE1, CCNJL, CD177, CD1A, CD200, CD200R1, CD300LG, CD302, CD34, CD36, CD40LG, CD83, CD93, CDC25A, CDC42EP2, CDCA8, CDH16, CDH19, CDH22, CDH23, CDH5, CDH6, CDHR1, CDK5R1, CDKN1C, CDO1, CDON, CDT1, CDX1, CEBPD, CECR2, CEL, CELF2, CELF4, CELSR1, CENPH, CENPM, CEP72, CERS1, CERS2, CERS3, CETP, CFAP20DC, CFAP46, CFD, CFL2, CFP, CHAF1B, CHCHD10, CHD5, CHP2, CHRDL1, CHRDL2, CHRM2, CHRNA3, CHRNA4, CHRNA9, CHRNE, CHST8, CIDEA, CIDEC, CILP, CIMAP2, CIROZ, CIT, CKMT2, CLCA2, CLDN11, CLDN14, CLDN5, CLDN6, CLEC10A, CLEC14A, CLEC1A, CLEC3B, CLEC4G, CLEC9A, CLGN, CMA1, CMPK2, CMTM5, CMTM8, CMYA5, CNGB1, CNIH2, CNN1, CNNM1, CNR1, CNRIP1, CNTN2, CNTNAP2, COL14A1, COL17A1, COL21A1, COL22A1, COL25A1, COL2A1, COL4A3, COL4A4, COL4A6, COL7A1, COL9A2, COL9A3, COLGALT2, CORO2B, CORO6, CORT, COX4I2, COX7A1, CP, CPAMD8, CPB1, CPEB1, CPED1, CPO, CR1L, CRABP1, CRHBP, CRISPLD1, CRISPLD2, CRYAB, CSDC2, CSPG4, CSRNP1, CSRP1, CSTA, CTNNA3, CTSA, CTSG, CUBN, CXCL12, CXCL5, CXCR6, CYBRD1, CYP1A1, CYP1B1, CYP27B1, CYP2D6, CYSLTR1, CYTL1, CYYR1, DAAM2, DAB1, DACT3, DAPL1, DBNDD1, DBX2, DCAF12L2, DCDC2C, DCHS2, DCLK1, DDC, DEFB124, DEFB132, DES, DHCR24, DHH, DHRS13, DHRS9, DIO3, DIPK1B, DIPK2B, DIRAS2, DIRAS3, DIXDC1, DLC1, DLG2, DLK1, DLL1, DLX1, DLX3, DLX4, DLX6, DMD, DMPK, DNAH3, DNAH6, DNAJC12, DNASE1L3, DNER, DOCK11, DPEP2, DPF3, DPT, DPY19L2, DRC1, DRGX, DSC2, DSG3, DTL, DUSP26, DUSP9, E2F1, EBF1, EBF2, EBF3, ECRG4, ECSCR, ECT2, EDNRB, EFCC1, EFEMP1, EFHD1, EFNA3, EFNA4, EFNA5, EGF, EGFL7, EGR1, EGR2, EGR3, ELANE, ELAPOR2, ELAVL2, ELN, EMCN, EMILIN3, EMP1, EN2, ENDOU, ENO2, ENPP3, ENTHD1, EPAS1, EPB42, EPHA5, EPM2A, ERBB2, ERBB4, ERC2, ERG, ERMN, ERO1A, ERP27, ERVFRD-1, ESAM, ESPL1, EVA1A, EVPL, EZH2, F12, F2RL3, F7, F8, FABP4, FABP6, FAIM2, FAM107A, FAM110D, FAM133A, FAM13C, FAM162B, FAM163B, FAM167B, FAM178B, FAM180A, FAM180B, FAM184A, FAM241A, FAM43A, FAM43B, FAM81A, FAM90A1, FANCI, FAT2, FAT4, FAXDC2, FBLN1, FBLN5, FBXL16, FBXL22, FBXL7, FBXO2, FBXO40, FCER1A, FER1L5, FGD5, FGF10, FGF12, FGF14, FGF18, FGF19, FGF2, FGF7, FGF9, FGFBP2, FGFR3, FGFRL1, FGG, FGL2, FHAD1, FHL1, FHL5, FILIP1, FLI1, FLNC, FLRT1, FLRT2, FMN2, FMO2, FNDC5, FOLR1, FOLR2, FOXC1, FOXD2, FOXD3, FOXF1, FOXI2, FOXM1, FOXN1, FREM1, FRMD3, FRMPD4, FRRS1L, FRZB, FSTL4, FXYD1, FXYD6, FZD10, FZD4, G6PD, GABBR2, GABRA4, GABRB1, GABRG1, GABRR1, GADD45B, GAGE10, GALNT16, GALNT17, GALNT9, GALNTL6, GALR1, GAP43, GARIN1A, GARNL3, GAS7, GASK1A, GCLM, GCM1, GCNT1, GCNT2, GDF10, GDF3, GDNF, GEM, GFRA1, GFRA2, GFRA3, GHR, GIMAP1, GIMAP5, GIMAP6, GIMAP7, GIMAP8, GINS2, GINS4, GIPC3, GJA1, GJA3, GJA4, GJB2, GJB7, GLI2, GLP2R, GLYAT, GNA14, GNAO1, GNG11, GNG2, GNG7, GOLGA7B, GOLGA8K, GOLGA8N, GOLGA8T, GOLT1A, GP5, GPA33, GPBAR1, GPC2, GPC5, GPER1, GPIHBP1, GPM6A, GPM6B, GPR135, GPR146, GPR162, GPR17, GPR171, GPR20, GPR26, GPR37, GPR4, GPR78, GPRASP1, GPRIN1, GPX3, GRAMD2A, GRB14, GREM2, GRHL1, GRIA4, GRIK3, GRIK5, GRIN1, GRIN2C, GSDMC, GSN, GSTM2, GSTM5, GUCY2C, GYPC, GYPE, H1-7, H2BC18, HAL, HAND1, HAND2, HAPLN1, HAPLN2, HAS1, HAS3, HCAR3, HCRTR1, HDAC4, HDC, HDGF, HELLS, HEPACAM, HEPHL1, HEY2, HEYL, HGF, HIC1, HK2, HKDC1, HMCN2, HMGCLL1, HOXA2, HOXA4, HOXD3, HOXD4, HOXD8, HP, HPX, HRC, HROB, HS6ST2, HS6ST3, HSD11B1, HSPA12A, HSPA12B, HSPB6, HSPB7, HSPB8, HTR2A, HTR3A, HTR4, HYAL4, HYDIN, IBSP, ICA1L, ICAM5, ID3, ID4, IFI6, IFIT1, IGF1, IGF2, IGFBP1, IGFBP4, IGFBP7, IGFL2, IGFL3, IGLON5, IGSF10, IGSF11, IGSF3, IL11RA, IL13, IL13RA2, IL17B, IL17D, IL17RB, IL17RD, IL18RAP, IL2, IL20RB, IL2RG, IL32, IL33, IL34, IL36RN, INA, INKA2, INMT, INSYN1, IQCN, IQSEC3, IRAG1, IRX2, ITGA7, ITGA8, ITGA9, ITGB1BP2, ITIH3, ITIH5, ITIH6, ITM2A, ITPKB, ITPR1, JAM2, JAM3, JPH2, JPH4, JUP, KANK2, KANK3, KCNA2, KCNA5, KCNAB1, KCNB1, KCNH2, KCNH7, KCNIP2, KCNJ13, KCNJ5, KCNJ6, KCNJ8, KCNK17, KCNK3, KCNMA1, KCNMB1, KCNMB4, KCNN3, KCNQ4, KCNS2, KCNT2, KCP, KCTD12, KCTD16, KDM6B, KDR, KHK, KIAA0319, KIAA1549L, KIF17, KIF19, KIF1A, KIF23, KIF24, KIF26A, KIF5C, KL, KLF10, KLF15, KLF2, KLF4, KLF9, KLHDC1, KLHL13, KLHL33, KLK1, KLK5, KLK6, KLK8, KLRB1, KLRG1, KNDC1, KNG1, KREMEN2, KRT1, KRT13, KRT14, KRT6A, KRT6C, KRT79, KRTDAP, LAMA1, LAMA2, LBP, LCN10, LCN6, LDB2, LDB3, LDLRAD2, LEFTY1, LEMD1, LEP, LEPR, LGALS12, LGALS3BP, LGALS7, LGALS7B, LGI1, LGI3, LGI4, LGMN, LGR5, LGR6, LHCGR, LHFPL6, LHX2, LHX6, LIFR, LILRA4, LILRB5, LIMS2, LINGO1, LIPC, LIPE, LMAN2, LMO2, LMO3, LMOD1, LOXHD1, LOXL2, LPL, LRATD1, LRCH2, LRFN5, LRG1, LRRC10B, LRRC15, LRRC38, LRRC4B, LRRC61, LRRC7, LRRC70, LRRC8C, LRRC8E, LRRN3, LRRN4CL, LRRTM4, LSAMP, LSMEM2, LTB4R2, LTBP4, LVRN, LY86, LYPD1, LYPD3, LYPD5, LYVE1, MAB21L3, MAGEC2, MAGED4B, MAGEE2, MAL, MAMDC2, MAN1C1, MAP1LC3C, MAP6, MAP7D3, MAPK10, MAPK4, MAPK8IP2, MAS1, MAS1L, MAST1, MB, MCAM, MCF2, MCM2, MCM4, MCTP1, MED12L, MEDAG, MEF2C, MEIS1, MEOX1, MEOX2, MEP1A, MEX3A, MFAP4, MFRP, MGAM2, MGARP, MGAT4B, MGAT4C, MGAT5B, MGP, MICAL2, MICU3, MKX, MLEC, MLIP, MMP11, MMP14, MMP16, MMP23B, MMP27, MMP3, MMRN1, MMRN2, MOCOS, MOG, MORN5, MPDZ, MREG, MRGPRF, MRGPRX2, MROH8, MS4A4E, MS4A7, MSC, MSRB3, MSX1, MT1A, MT3, MTFP1, MTTP, MTURN, MUC21, MX1, MYB, MYC, MYCL, MYCT1, MYH11, MYH13, MYH3, MYL3, MYL4, MYL7, MYL9, MYLK, MYLK3, MYO19, MYO3B, MYOC, MYOCD, MYOT, MYOZ1, MYOZ3, MYT1L, N4BP2L1, NAALAD2, NAP1L2, NAP1L3, NAP1L5, NAV3, NCALD, NCAPH, NCEH1, NDN, NECAB1, NEDD9, NEGR1, NES, NEURL1B, NEURL3, NEXN, NFASC, NFATC1, NFATC4, NFIB, NFIX, NFKBID, NGF, NGFR, NHSL2, NIBAN1, NIPSNAP3B, NKAIN1, NKAPL, NKX6-1, NLGN3, NLGN4X, NLRP1, NME1, NMRK2, NMUR1, NOS1, NOS3, NOTCH4, NOVA1, NOVA2, NPAS4, NPIPA7, NPIPB6, NPR1, NPY, NR2F1, NR4A1, NR4A2, NR4A3, NRG4, NRIP2, NRK, NRN1, NRROS, NRXN1, NRXN2, NRXN3, NSG2, NTMT2, NTN5, NTNG1, NTRK2, NTRK3, NUAK2, NUDT5, NWD2, NXPH3, OAS1, OAS2, OAS3, OASL, OBP2A, OCIAD2, OCM, OGN, OLFM1, OLFM2, OLFM4, OLFML1, OMD, OMG, OPCML, OPN3, OR51E1, OR51E2, ORMDL2, OSBP2, OSR1, OSR2, OSTN, OTUB2, OVCH1, OXCT1, P2RX1, P2RY14, P2RY8, P4HB, PAFAH1B3, PALM, PALMD, PANX2, PAPPA2, PAQR5, PASD1, PBLD, PBX1, PCARE, PCBP3, PCDH10, PCDH11X, PCDH18, PCDH19, PCDH9, PCDHA1, PCDHA4, PCDHGA10, PCLAF, PCP4L1, PCSK2, PCSK6, PDE1A, PDE1B, PDE2A, PDE6B, PDE7B, PDE8B, PDGFD, PDK4, PDSS1, PDZD4, PDZK1IP1, PDZRN4, PEAR1, PEBP4, PECAM1, PEG10, PENK, PER1, PERP, PFKP, PGBD5, PGM5, PGR, PHACTR1, PHOX2A, PHOX2B, PHYHD1, PHYHIP, PI15, PI16, PID1, PIM1, PIP, PIRT, PJVK, PKHD1L1, PKIB, PKM, PKMYT1, PKNOX2, PLA2G4D, PLA2G4E, PLA2G5, PLAAT5, PLAC9, PLCB4, PLCH2, PLCL1, PLCXD3, PLD5, PLEKHG4B, PLEKHG7, PLG, PLIN1, PLIN4, PLN, PLOD3, PLP1, PLPP1, PLPP3, PLPP7, PLSCR4, PLVAP, PLXNA4, PMP2, PMP22, PNMA3, PNMA8B, PNPLA3, PNPLA7, PODN, POMC, PON3, POPDC1, POPDC2, POSTN, POU3F4, PPBP, PPEF1, PPM1E, PPM1H, PPP1R12B, PPP1R14A, PPP1R16B, PPP1R1A, PPP2R2C, PRAME, PRC1, PRCD, PRDM6, PRELP, PREX2, PRG4, PRIMA1, PRKAR2B, PRKG1, PRLR, PROC, PROK1, PROKR1, PRPH, PRR11, PRR18, PRR33, PRR36, PRRT1, PRRT2, PRRT4, PRSS27, PRSS35, PRUNE2, PSPH, PTCHD1, PTGDR, PTGDS, PTGER1, PTGER3, PTGES3L, PTGIS, PTH1R, PTK7, PTN, PTPN5, PTPRF, PTPRN, PTPRQ, PTPRR, PTPRS, PTTG1, PTX3, PURG, PXDNL, PYGM, PYY, QPCT, QPRT, QRFPR, RAB38, RAB9B, RACGAP1, RAD51, RAD51AP1, RADIL, RAET1E, RAI2, RAMP2, RAMP3, RAPGEF3, RASA4, RASA4B, RASD1, RASD2, RASGEF1A, RASGEF1C, RASGRP2, RASIP1, RASL10A, RASL11B, RASL12, RASSF2, RBFOX1, RBFOX3, RBKS, RBM11, RBM20, RBMS3, RBP7, RCAN2, RCOR2, RDH16, RDH5, RDM1, REEP1, REEP2, REG1A, REN, RERG, RERGL, RFTN2, RFX8, RGL1, RGMA, RGS11, RGS14, RGS22, RGS5, RGS6, RGS7BP, RHAG, RHBDL2, RHBDL3, RHOJ, RHOU, RIC3, RIMKLA, RIPPLY2, RNASE1, RNASE7, RNASET2, RNF112, RNF122, RNF125, RNF150, RNF157, ROBO4, ROR1, RORC, RPL39L, RPRM, RSAD2, RSPO1, RSPO2, RSPO3, RTL1, RTP5, RUNDC3A, RUNDC3B, RUNX1T1, RXRG, RYR2, RYR3, S100A16, S100A7, S100A8, S100B, S1PR1, S1PR3, SALL1, SAMD10, SAMD11, SAMD3, SARNP, SASH1, SAXO4, SBK1, SCARA5, SCARF1, SCN11A, SCN1B, SCN2B, SCN4A, SCN4B, SCN7A, SCRG1, SCUBE3, SEC14L2, SEL1L2, SELE, SELP, SEMA3G, SEMA6B, SEMA6D, SERPINA1, SERPINA3, SERPINE2, SERPINF1, SERTM1, SETBP1, SEZ6L, SFRP1, SFRP4, SFRP5, SFTPA2, SGCA, SGCG, SH2D3C, SH3BGR, SH3D19, SHANK2, SHANK3, SHC4, SHISA3, SHISA8, SHISA9, SHOX2, SIGLEC8, SIM2, SLC10A6, SLC13A1, SLC14A2, SLC17A7, SLC18A3, SLC22A2, SLC22A23, SLC24A2, SLC24A4, SLC25A25, SLC25A34, SLC26A3, SLC26A7, SLC2A4, SLC35F1, SLC35F3, SLC38A4, SLC39A11, SLC4A10, SLC52A1, SLC5A4, SLC5A7, SLC6A12, SLC6A15, SLC6A2, SLC6A3, SLC7A10, SLC7A13, SLC7A2, SLC7A9, SLC8A1, SLC9A9, SLC9C2, SLCO1B1, SLCO1C1, SLCO2A1, SLFN13, SLIT2, SLIT3, SLITRK3, SLN, SMAD9, SMCO3, SMOC2, SMTNL2, SMYD1, SNAP25, SNAP91, SNCAIP, SNED1, SNORC, SNTG2, SOBP, SOCS2, SOCS3, SORBS1, SORBS2, SORCS1, SORCS3, SORD, SOST, SOX11, SOX17, SOX18, SOX5, SOX7, SPAG17, SPAG5, SPARCL1, SPART, SPATA45, SPEG, SPINK13, SPMIP5, SPON1, SPON2, SPR, SPRR1B, SPRR2E, SPRY1, SPRY2, SPTB, SRCIN1, SRL, SRPX, SRXN1, SST, ST6GALNAC6, ST8SIA2, ST8SIA6, STAP2, STARD8, STARD9, STEAP3, STEAP4, STRIP2, STUM, SUCNR1, SULT1B1, SUSD4, SUSD5, SVEP1, SYN2, SYNDIG1L, SYNE3, SYNM, SYNPO2, SYT15, SYT4, TACR1, TACR2, TAFA4, TAGLN, TAL1, TAMALIN, TBX2, TBXA2R, TCEAL2, TCEAL5, TCEAL6, TCEAL7, TCF15, TCF21, TCF23, TDO2, TDRD10, TDRKH, TEDC2, TEK, TEKT3, TENM1, TENM2, TESMIN, TFAP2A, TFAP2B, TGFBR3, THBS4, THRSP, THSD1, THSD7A, TIE1, TIMP4, TINAGL1, TK1, TLCD1, TLE6, TLL1, TM6SF1, TMC2, TMEFF2, TMEM100, TMEM106C, TMEM132A, TMEM132C, TMEM158, TMEM169, TMEM178A, TMEM196, TMEM252, TMEM255A, TMEM273, TMEM35A, TMEM40, TMEM52, TMEM63C, TMEM72, TMEM79, TMEM86B, TMEM88, TMEM97, TMOD2, TMPRSS13, TNFRSF19, TNFRSF9, TNFSF18, TNMD, TNN, TNNT1, TNS1, TNS2, TNXB, TPM2, TPO, TRARG1, TREH, TRIB1, TRIB3, TRIM59, TRIM72, TRIP13, TRPC1, TRPC4, TRPM3, TSACC, TSHZ2, TSKS, TSLP, TSPAN18, TSPAN2, TSPAN7, TSPYL2, TTC9, TTLL10, TTYH1, TUB, TUBA1C, TUBA4A, TUBA4B, TUBB2B, TWIST2, TYRP1, UBD, UBE2T, UGDH, UGT1A1, UGT1A6, UGT1A8, UGT3A2, UHRF1, UNC45B, UPB1, UPK3B, USH1G, USHBP1, USP18, VAV3, VEGFD, VENTX, VEPH1, VIP, VIPR2, VIT, VSNL1, VSTM2B, VSTM4, VTCN1, VWA2, VWC2, VWCE, VWDE, VWF, WASF3, WDR76, WFDC1, WFDC2, WFIKKN2, WHRN, WNK4, WNT10A, WNT10B, WNT11, WNT2B, WNT5A, WNT5B, WNT9B, WSCD1, WSCD2, WT1, XKR4, XPOT, ZAR1, ZBTB16, ZBTB47, ZCCHC24, ZCWPW2, ZDBF2, ZDHHC15, ZEB1, ZFP2, ZFP28, ZFP36, ZMAT1, ZNF135, ZNF185, ZNF331, ZNF366, ZNF385B, ZNF385D, ZNF423, ZNF441, ZNF442, ZNF454, ZNF471, ZNF483, ZNF536, ZNF556, ZNF582, ZNF648, ZNF676, ZNF727, ZNF728, ZNF750, ZNF804A, ZNF835, ZNF98, ZP3, ZSCAN1, ZWINT

Column: Table1.xlsx-Supplementary_Table_S2-Unnamed_13
Caption: Click here for additional data file
Genes (446): A1CF, ABCA6, ABCA8, ABCB1, ABCC11, ABCC2, ABHD17C, ACACB, ACADL, ACMSD, ACSS3, ADAM8, ADAMDEC1, ADGRB3, ADH1B, ADHFE1, ADRB2, AGT, AGXT2, AIG1, AKAP12, AKR1C4, AKR7A3, AKR7L, ALDH1A1, ALDH1B1, ALDH3A2, ALDH3B2, ALLC, ALPG, ANK1, ANKRD24, ANLN, ANO3, AP3B2, APCS, AR, ARHGEF26, ARK2C, ARL4D, ART4, ASF1B, ASPA, ASPM, ATOH8, ATP6V0A4, ATRNL1, AURKA, BAAT, BCHE, BIK, BIRC5, BMP5, BUB1, BUB1B, C10orf62, C14orf180, C7, CACNA1F, CAVIN2, CCDC158, CCDC60, CCL14, CD177, CD302, CD36, CD55, CD70, CDC20, CDC42EP5, CDC45, CDCA2, CDCA5, CDCA7, CDH19, CDH3, CDK1, CDKN2A, CDO1, CDX2, CEACAM3, CECR2, CELSR3, CENPA, CENPE, CENPF, CENPI, CENPW, CEP55, CES1, CES5A, CFAP65, CFL2, CKAP2L, CLCA4, CLEC18A, CLEC3B, CLTRN, CLU, CNGA1, CNTFR, CNTNAP3, CNTNAP3B, COL22A1, COL25A1, COL9A2, COLEC11, CPED1, CPNE7, CRIP3, CST1, CST4, CTNNA3, CXCL1, CXCL11, CXCL12, CXCL17, CXCL3, CYP2C18, CYP2C19, CYP2C9, CYP39A1, CYP4F11, CYP4F2, CYP4F3, DAB1, DDO, DEPDC1, DIAPH3, DLGAP5, DMRTA1, DPF3, DPT, DQX1, DSG1, DUSP1, DYNLT5, E2F7, E2F8, ECM1, EDNRB, EFHD1, EFNA3, EGR1, EPPK1, EXO1, F10, F11, FABP4, FAM90A1, FAXDC2, FBXW10B, FERMT2, FGF23, FHL1, FOLH1, FOXC2, FOXJ1, FOXQ1, FRMD7, FXYD1, GARIN5B, GAS2, GBA3, GC, GFRA2, GNAO1, GPM6A, GPRC5A, GSTA1, GSTA2, GUCY2F, H1-3, H1-5, H2AC12, H2AC14, H2AC16, H2AC4, H2BC11, H2BC13, H2BC14, H2BC17, H3C10, H3C14, H3C3, H3C8, HABP2, HASPIN, HAVCR1, HBA1, HBA2, HBB, HEBP1, HES6, HGD, HHIP, HLF, HMGA1, HMGCLL1, HMMR, HOXA11, HOXB13, HOXB5, HOXB6, HOXB8, HOXB9, HOXC10, HOXC11, HOXC6, HOXC9, HSD17B3, HYAL1, IGF1, IGF2, IGFALS, IGFL2, IL17REL, IL6ST, INS-IGF2, IQCJ-SCHIP1, IQGAP3, IRX5, ITGA9, ITPRID1, JPH1, KAZALD1, KCNB1, KCNK17, KCNN4, KCNT2, KDR, KIF15, KIF18A, KIF20A, KIF23, KIF2C, KIF4A, KIFC1, KLK1, KLKB1, KRT16, KRT222, LAMA3, LAMB3, LAMC2, LAMC3, LEMD1, LHFPL3, LIFR, LILRB5, LIN7A, LRP1B, LRP8, LRRC63, LRRIQ4, LRRTM3, LY6K, LYVE1, MAN1A1, MAN1C1, MAPK15, MASP1, MDK, MECOM, MELTF, MGST1, MIA2, MICU3, MKI67, MME, MMP11, MMRN1, MPDZ, MTUS2, MUC17, MYBL2, MYCT1, MYEOV, MYRIP, NAT8, NCAM1, NCAPH, NDC80, NDRG2, NEURL3, NGFR, NID1, NPBWR1, NPY1R, NR0B2, NR1H4, NR1I2, NR2F1, NRG1, NTF3, NUDT10, NUDT6, NUF2, OAF, OPCML, OR2B2, OSBPL6, OTX1, PAH, PALMD, PAMR1, PAPPA2, PCSK1N, PDE2A, PDZD4, PDZK1, PEG3, PENK, PGM5, PI3, PID1, PITX1, PKHD1L1, PKMYT1, PLEKHN1, PLEKHS1, PLIN1, PLIN4, PLK1, PLPP3, PLSCR4, POLQ, PPARGC1A, PPP1R1A, PPP1R1B, PPP1R1C, PPP1R3C, PPP2R2C, PRAME, PRKAA2, PROB1, PROM1, PRSS22, PTTG1, PWWP3B, PYCR1, PYGB, RAB6D, RAD54L, RANBP3L, RASAL1, RBBP8NL, RDH5, RELN, RFLNA, RFPL4A, RGS21, RGS7BP, RHOV, RP1, RSPH1, RUMY1, RUNDC3B, RXRG, S100A14, S100A2, S100A6, S100P, SACK1A, SAPCD2, SCN7A, SCN9A, SDR16C5, SERPINA5, SERPINA6, SERPINB5, SERPINB7, SFN, SFRP5, SGK2, SH2D7, SKA3, SLC16A3, SLC17A4, SLC22A3, SLC23A1, SLC30A8, SLC35F3, SLC47A1, SLC52A3, SLC6A14, SORBS2, SOX11, SP6, SPDEF, SPINK6, SPINT2, SPOCK3, SPTSSB, SRMS, SRPX, ST14, ST8SIA6, STON1-GTF2A1L, SVEP1, SYPL2, SYT10, TBX3, TBX4, TEK, TENM1, TENM2, TFAP2A, TFPI, TICRR, TK1, TM4SF4, TMC5, TMEM100, TMOD1, TMT1A, TNXB, TOP2A, TPD52L1, TPPP2, TPPP3, TRIM29, TRIM31, TRIM54, TRIM73, TRIM9, TROAP, TSLP, TSPAN8, TTK, UGT2A3, UGT2B10, UGT2B15, UGT2B17, UGT2B7, UTS2B, VANGL2, VIPR1, VTN, VWA2, WFDC2, WNK3, ZG16B, ZNF165, ZNF385B, ZNF684

Column: Table1.xlsx-Supplementary_Table_S2-Unnamed_16
Caption: Click here for additional data file
Genes (144): ACACA, ACSS2, ACSS3, ADH1A, ADH1B, ADH1C, AHCY, AIFM2, ALB, ANXA5, BAG1, BCL3, BEX1, BHLHE41, BMF, C19orf18, CA3, CADM1, CCND1, CD1E, CD59, CDH26, CEACAM1, CENPN, CEP15, CEP192, CHN2, CHRNA3, CHURC1, CLDN1, CNOT10, COL13A1, COLEC11, CPA3, CTSV, DACT2, DCUN1D4, DKK1, DNAI4, DOK5, DUSP10, EDAR, EDN1, EDN3, EMX2, ENTPD1, EPHA4, EPHX1, EPS15L1, ETS2, FERMT1, FHL2, FJX1, FRMD3, HAND2, HES6, HIGD1B, HMGCS2, HSPA8, HSPH1, IL18, IRF1, JADE1, KCNK1, KCNS3, KDELR3, KIAA1549, KLF6, KRT20, LIF, LURAP1L, MADCAM1, MCM2, MCM4, MCOLN3, MCTP1, ME1, MS4A8, MSLN, MUC6, NOVA1, NTRK3, NUDT2, PCNX2, PFKFB3, PKIB, PKP2, PLAAT2, PLGLB1, PLGLB2, PLPP5, PMAIP1, PNMA8A, PNPT1, PROCA1, PTCH1, PTGER2, RETSAT, RGPD1, RGPD2, RGPD3, RHEX, RHOB, RICTOR, RPS28, RPS6KA2, SCD, SCD5, SCGN, SCNN1B, SETD9, SLC18A2, SLC22A3, SLITRK6, SPAG9, SRD5A1, ST8SIA4, STMN2, SULT4A1, TBX2, TBX3, TCEAL2, TCIM, TFPI2, TMED3, TNN, TPM4, TPRKB, TPSAB1, TPSB2, TRMU, TRPV3, TSFM, TSKU, USP46, VIP, VMP1, WNT5A, XK, YAE1, ZFP14, ZFP36L2, ZKSCAN1, ZNF266

Column: Table1.xlsx-Supplementary_Table_S3-Supplementary_Table_S3_Differentially_expressed_proteins_in_GBC_tissue
Caption: Click here for additional data file
Genes (380): ACADM, ACADS, ACTA2, ACTC1, ACTG1, ACTN1, ADH1B, ADH1C, AFG3L2, AGR2, AHCY, AHSG, AK2, AKR1B10, AKR1C3, ALB, ALDH1A1, ALDH2, ANTXR1, ANXA13, ANXA2, ANXA3, ANXA4, ANXA5, AOC3, APCS, APOA1, APOA2, APOB, APOC1, APOC3, APOE, ARAF, ARF1, ARF4, ARL6IP1, ARL6IP5, ASPH, ATP1A1, ATP1B1, ATP1B3, ATP5F1A, ATP5F1B, ATP5F1C, ATP5ME, ATP5MF-PTCD1, ATP5PB, ATP5PD, ATP6V1A, AZGP1, AZU1, B2M, BANF1, BCAP31, BDNF, BGN, BLVRB, BPI, BST1, C1QBP, C1QC, C3, C6, C9, CA1, CA2, CALR, CAPG, CAV1, CAVIN2, CCT7, CD63, CD9, CDKN2A, CDX2, CEACAM5, CEACAM8, CES1, CFL1, CKB, CLIC1, CLTA, CLTC, CLU, CMPK1, CNN1, COL14A1, COL1A2, COL6A1, COL6A2, COL6A3, COX5A, COX5B, COX6B1, COX7A2, CP, CPNE1, CPS1, CS, CSE1L, CTNNB1, CTSB, CTSD, CTSG, CYB5B, CYC1, DAD1, DCN, DCXR, DDOST, DDX17, DECR1, DEFA1, DES, DIABLO, DMBT1, DNAJA1, DNPH1, DPM1, DPYSL3, ECH1, EEF1A1, EHD2, EIF6, ELANE, ENO1, EPCAM, EPPK1, EPX, ERP44, ETFB, ETFDH, EZR, FABP5, FBLN1, FBLN5, FBN1, FGA, FGB, FHL1, FLNA, FMOD, FOLR2, GALNT1, GC, GCA, GLI1, GOT2, GPD2, GSTA1, GSTK1, H1-0, H1-3, H1-5, H2AC21, H2AZ1, H2BC17, H2BC5, H3-3B, H4C12, HADH, HBA1, HBB, HBD, HDGF, HLA-A, HLA-B, HLA-C, HLA-DRB1, HMGB1, HMGCL, HMGCS2, HNRNPA1, HNRNPA2B1, HNRNPA3, HNRNPF, HNRNPH1, HNRNPK, HNRNPU, HP, HPX, HSDL2, HSP90AA1, HSP90AB1, HSP90B1, HSPA5, HSPA8, HSPB1, HSPB6, HSPD1, HSPE1, IARS2, IDH1, IDH2, IDH3A, ITGAM, ITGB2, IVD, KCNA1, KDSR, KRT18, KRT19, KRT20, KRT7, KRT8, LAMP1, LAMP2, LBP, LCN2, LDHA, LGALS1, LGALS3, LGALS4, LMAN2, LMNB1, LOC102724023, LRPPRC, LTF, LUM, LYZ, MACROH2A1, MCM6, MDH2, MFAP5, MMP9, MOGS, MPO, MPST, MT-CO2, MTDH, MYH10, MYH14, MYH9, MYL6, MYL9, MYLK, MYO6, MZB1, NAMPT, NARS1, NCSTN, NDUFA8, NIBAN1, NIPSNAP3A, NME1-NME2, NPM1, NUCB1, NUCB2, OGN, OLFM4, OLFML3, ORM1, P4HB, PDCD6, PDIA3, PDIA6, PDLIM7, PEBP1, PFN1, PGK1, PGM5, PGRMC1, PHB1, PHB2, POSTN, POU5F1, PPIB, PRDX1, PRDX2, PRDX3, PRDX5, PRELP, PRKCSH, PRKDC, PRTN3, PSAP, PSMD2, PTCH1, PTEN, PTGES3, PTMA, PTPRC, PYCARD, RAB1B, RALA, RALB, RAN, RBMS3, RBMX, RBP1, REEP5, RETN, RNASE3, RPL14, RPL15, RPL17-C18orf32, RPL18, RPL23A, RPL36, RPL5, RPN1, RPN2, RPS13, RPS15A, RPS20, RPS28, RPS9, RRAS, S100A11, S100A6, S100A8, S100A9, S100P, SCP2, SERPINA1, SERPINA3, SET, SHH, SLC25A3, SLC25A5, SLC2A1, SLC4A1, SLC75A1, SOD1, SOD2, SOD3, SORBS1, SPON1, SPTB, SRSF1, SSR1, SSR4, STAT3, STOM, STOML2, STT3A, STT3B, SUB1, SUCLG2, SYNM, TAGLN, TAGLN2, TAPBP, TARS1, TGM2, THY1, TM9SF3, TMED9, TMEM33, TOMM22, TOP1, TOP2A, TPM1, TPM2, TPM3, TPSAB1, TRAM1, TRIM28, TSPAN8, TSPO, TST, TUBA4A, TUBB, TUBB4B, TUFM, TXN, TXNDC5, TYMP, UQCRB, VCAN, VCL, VDAC1, VEGFA, VHL, VIM, VTN, XRCC5, XRCC6, YWHAE, YWHAZ
